Paper: PMC9353127
Gene lists read by software from the paper's tables and supplementary files (Rummagene). Names were converted to human gene symbols, whatever the organism studied; row order is not kept.

Column: Table_4.XLSX-qRT-PCR-Unnamed_4; Table_4.XLSX-RNA-seq-Unnamed_5
Caption: EREG, PLAT, SERPINE1, SLC5A3, and GBP1 were analyzed. As shown in Figure 4 and **Supplementary Table S4**  Click here for additional data file
Genes (17): AREG, SAT1, TP53, CXCL8, RSAD2, CCL2, CCL5, TBK1, CCL4, PLAT, GSK3B, EREG, GSK3A, SERPINE1, SLC5A3, GBP1, CXCL10

Column: fvets-09-937409.nxml--Unnamed_0
Caption: according to the manufacturer's instructions. VP1 and GBP1 genes were amplified with specific primers (**Table 1**)  Primers for plasmid construction and real-time PCRVP1GBP1RSAD2CCL5CXCL8CCL4CCL2CXCL10TP53GAPDHTBK1SAT1EREGPLATSERPINE1SLC5A3AREGGSK3AGSK3B
Genes (18): TP53, CCL5, CXCL8, SERPINE1, PLAT, TBK1, EREG, SLC5A3, GBP1, RSAD2, CCL2, CCL4, AREG, GSK3A, GAPDH, GSK3B, CXCL10, SAT1
